Source: Rummagene, which extracts columns of genes from supplementary tables. Genes are given as human symbols even where the study used another organism, and not in the table's order.

Genes (110): GABPB2, ACOT1, YEATS2, MLIP, CXCL5, ARMCX3, DSG2, FAM20A, LPCAT1, NT5DC4, ERV3-1, RNF125, RAB27B, HS3ST1, PFKFB4, NCAPH, PROM1, ALDH5A1, SYT13, S1PR1, CDS1, GSTO1, TMEM132A, OR14J1, ZNF266, SPG21, ACO1, GGCX, ENO1, SLC46A3, BIRC7, GDA, KLHDC2, PEX19, DHTKD1, LRP8, IL4I1, LRRC2, AMDHD1, GPIHBP1, SPINK1, FDX1, HILPDA, CCDC69, SLC9D1, SLC25A25, RETSAT, RBBP9, KLF9, CRYL1, SOX4, SCO1, USP6NL, TBC1D14, ALAD, CTH, CCNJL, MAFB, AKR7L, TTC36, ACOX1, NECAB2, COL9A2, ANXA6, LIMS4, SSTR3, ECHS1, GRHPR, ATF7IP2, PPARA, CLPX, CXCL8, CXCL6, ANGPTL6, LIF, KNOP1, TMEM220, RHOV, FLVCR2, SPEG, MMP7, KRT23, PPM1A, PAPSS2, SRGAP2B, ANAPC16, PLEKHB1, IDNK, NEDD9, TNNT1, BORCS7, COQ10A, HSD17B6, SLC4A3, CMBL, CPT2, CXCL1, BACE2, UGT2B17, IVD, CYP2C9, ETV5, NUGGC, RDH16, SNAP25, TMEM185B, ABHD14A, PAK5, TMT1B, SHE
Column: mmc2.xlsx-Supp_Table_1-Supplementary_Table_1_Survival_signature_genes_Related_to_Figure_1
Caption: (n = 64) into high- and low-survival risk groups based on gene expression levels (**Table S1**)  Table S1. Survival signature genes, related to Figure 1

Genes (268): FGFR3, CD2, AFMID, FBXO17, ZFP57, TFEC, ABCB9, CD3G, CEBPD, TRABD2B, LRG1, DPH2, BCL2L14, ADAM28, TSPAN1, SHC2, HLA-DOA, CX3CL1, PROC, SLC22A23, H1-3, KIAA0408, ASPHD2, MOB2, EZR, MCF2L2, CLDN18, BBS12, CRLF3, CD48, HDAC1, CACFD1, CAPZA1, CASP10, SLAMF7, SALL1, ZC3H3, LY86, CD79A, DGKA, ALDH1L2, RAB39B, SLC35F2, CNKSR3, NFIC, MYCBP, C3, OPLAH, ARHGAP33, RGS1, KITLG, GNB4, CYP4F11, AJUBA, TTLL11, UBE2J1, PLA2G4A, PDCD1LG2, GRIN3A, PLAAT5, PLBD1, AIM2, SLAMF6, SLC25A29, HPN, TUT1, CARD6, BAIAP3, FOXA2, PXDC1, COL18A1, ABTB2, SLAMF1, HLA-DMA, HLA-DQA2, HNF1A, FGFR4, SLC26A1, SSPN, PHKA2, TRMT44, TNFRSF17, FASLG, FAM222A, CD44, GBP5, STARD10, PRKCG, STYK1, LYZ, CALB1, ATXN7L2, FCRL5, LRRC15, H3C12, TNFSF12-TNFSF13, TNIK, PC, CLCN2, ST6GALNAC1, STK17B, RGS10, DNAJA4, PLAC8, PTP4A2, PTPN22, PRR15, DCSTAMP, GPR63, PNOC, AKAP19, GNPTAB, MORN1, ADAMDEC1, CXCR6, CA8, ADCY9, RTN4RL2, ARHGDIB, ANXA9, NDNF, EAF2, CCZ1B, CCDC17, THEMIS, EMB, SLC16A6, TPD52, GLT8D2, MYBPC1, GZMA, ST18, MAPT, PRSS2, HOXB7, KCNA3, LCK, HMSD, SLC39A4, PLIN5, IGLL5, GPRC5C, ZNF114, PIP5K1B, MOCOS, SLA, RHOH, DNAJC5B, SMO, CAGE1, TMEM243, NTN1, C10orf62, CTLA4, CDH17, IRF4, SYCP2, IGSF8, STKLD1, CHMP6, MZB1, TPPP, CD53, PSMG4, KLHDC7A, URB1, TIPE2, NXPE3, SHLD1, MLKL, ZNRF3, VSTM5, DHCR24, PIGO, PTPRR, CACNA2D4, FAM53A, MYB, GALNT7, EFNA1, SLC38A5, SH3BGRL, INHBB, SARS2, LDHB, MUC17, ENDOV, PMAIP1, HOMER2, CCR2, TLE1, AGR3, SMPDL3B, GPR183, LY75, FCRL3, KCNK7, POLRMT, SPATC1, BCAT1, PHACTR3, PROX1, IKZF3, HAVCR2, ERMN, NGEF, RAB17, PROCR, AKR1C1, TENT5C, CD38, IL33, PLEKHH3, GPNMB, GCNT1, KLHL6, MSANTD1, RXRB, BANK1, INSYN2B, DHRS9, EVI2A, FADS3, KCNK6, EPS8L2, SOX13, TMEM198, PNMA2, TSPAN13, PRDM1, ZNF223, DAPP1, DRC8, SLC7A7, MGAT3, DSP, NMNAT2, FAM3D, JCHAIN, INPP4B, FUT8, PRELID3B, LDAF1, AQP7, MID2, CD86, FRMPD2, SCN4A, CXCL9, CITED4, SLFN11, TMEM255A, MCUB, KRAS, SRI, SGK2, MEI1, LAX1, ST8SIA4, BCAM, POU2AF1, CCR5, ZBP1, LOC107984876, PTPRF, PELI3, C2orf72, CD19
Column: mmc4.xlsx-Supp_Table_5-Supplementary_Table_5_DEGs_between_responders_and_non-responders_at_baseline_Related_to_Figure_3
Caption: 0.01 that were upregulated in responders vs. non-responders were enriched in immune-related gene sets (**Table S5**)  Table S5. DEGs between responders and non-responders at baseline, related to Figure 3

Genes (1029): COX7A1, GBP1, TRNP1, CD53, FAM110B, UBE2L3, TRPV5, SUCNR1, PLXNB1, PCLAF, RNF215, NSMAF, ANKRD13B, RPL23A, NBPF20, CD86, NDRG4, MAB21L3, TPRKB, FLT4, RPL36A, GTPBP8, HPRT1, ARHGEF38, GIMAP2, RPL37, FN3K, SPAG4, GABBR1, RECK, MSRB2, RAD52, NUBP1, C1orf159, MROH6, ADCY9, CTSO, CCR4, PDHB, ADRB2, RPS21, MSR1, RAP1A, ABHD14B, SRI, RBPJ, ONECUT2, OBSL1, SYT16, CTSL, EP400, DCT, HSCB, KL, COL6A6, PCGF1, FZR1, IK, PLEKHN1, GPD2, MS4A4A, COMMD8, ABCF3, TPD52, SCLT1, ZNF846, TMEM184A, PROSER2, LRRC8C, FAM107A, MRPL1, COQ7, GZMM, STN1, EPSTI1, QTRT1, WEE1, ZNF254, SLU7, PPP1R26, ZNF579, AK6, SEMA4G, LIF, PPP1R3C, SSBP3, CEP104, MAGOH, FASLG, BAIAP3, CGN, RALA, CCNE2, ZNF57, PSMA5, MNDA, PNPLA7, FAT1, ITGAE, NCAPH2, ADGRL4, PAIP2, TACC2, TEK, WARS1, F2R, ATP5MF, MOCS3, LYNX1, KRT19, MRPL2, TMEM233, RPL31, SLX4IP, DRAM2, DIS3L2, CKLF, CCDC61, BRINP1, GBP5, FGFR4, CTSZ, COA1, ZNF786, PDCD10, CCDC18, SYBU, TMEM237, CREB1, CPVL, DDX28, KIT, PROZ, CD68, THUMPD1, TIPE2, MTM1, DBNDD1, ACTG2, IKZF1, SELPLG, YWHAH, ZFAND1, XRN2, CCL8, ATP6V1C1, TOP2A, HAAO, IL17RC, RAP1GDS1, RET, B3GNT4, CXCR5, LILRB5, BRICD5, TWIST2, TSPAN12, RNF20, VWCE, MMP23B, H4C8, ARSG, STAG3, LGR4, PXDN, GPM6A, MPP1, DPH7, SLC5A4, FBN2, RNF217, STAC3, DLEU7, GNRH2, CLBA1, ANOS1, RMND5B, NDUFB4, CNN3, CTF1, ECSCR, HKDC1, PLEKHG5, RIMBP3B, SLC22A5, TEAD2, SRGAP1, C8orf82, IFTAP, HAT1, BMAL2, ZCCHC10, ATP5MK, CRB3, CALHM6, PEMT, RANBP10, CD48, TJP3, EFHC2, PINLYP, ADCY6, CDC14A, LRRC70, SLC13A5, PET100, RFTN2, SIRPB2, FPR1, NDUFA12, RPL26, POGLUT2, LAMTOR2, GPR18, CEP131, FCGR3A, MEX3D, RPL5, CXCR6, CALM1, VPS9D1, COG6, ZNF324B, F2RL1, DGKA, ARHGEF37, PSMA6, TRAT1, PSMB8, SMARCA5, ETS1, RPS15A, PRSS8, MS4A7, TMEM200B, MUC13, PZP, RPS23, HMGB2, RNF207, EMD, EMC6, ESPN, ZNF614, DNAJC15, HOPX, RPL35A, CRTAM, UQCRB, ATP5PB, PRSS23, SERPINA5, ACTR3, TSEN54, MT-ND5, SLC25A11, RPL32, CLEC2B, EME1, PSME2, BICDL2, MARVELD3, NR5A2, GDF11, CUEDC1, BACC1, CYRIA, UPK3BL1, GLIPR2, NEB, ARFGEF3, CXCL11, NEURL3, FOXA1, PCDHB15, KDM1B, PLGRKT, TTC9C, XRCC2, EXOSC6, CPZ, ICOSLG, C3AR1, OXTR, MNAT1, LIN7B, NRBP2, IMMT, PAH, GM2A, HENMT1, C2orf72, RPS27, INPP5E, GNA14, BUB1, MRPL13, BAALC, ELF3, UQCC6, CPOX, CYP39A1, KCNB1, CDON, GTF2E1, NFU1, MTRF1, PTPN1, PDCD1LG2, ATP6V0D2, SPATA7, SH3BP5L, VMAC, NEU4, ALG5, SF3B6, RCBTB2, NKG7, UBN1, TM7SF2, PRRG2, COMMD9, HLA-DOA, PHF11, NOP10, LRRC75B, DOK5, COL9A3, ERH, CABLES1, RGL3, DCTN6, CDADC1, NPC1L1, PECR, PRKRA, AIF1, LEMD3, LGR6, XXYLT1, MTRF1L, GPR179, HFE, ZNF48, RPL11, LANCL2, TOM1L1, PDE10A, IGSF8, INPP5J, CARD16, GARIN5A, SYN2, TYRO3, IRGQ, SPTBN5, TAF8, MOB3B, OPTN, ST8SIA1, SOX13, DTHD1, CA5B, CXCL10, NPC2, NDUFB6, ICOS, RAPGEFL1, CABLES2, SDCBP, RPL36A-HNRNPH2, GPCPD1, DCUN1D2, PLEKHG3, MRPS31, TVP23A, GPR85, H2BC9, MPO, PMVK, TMEM74B, PLEKHA6, LAP3, SFRP5, MATCAP2, CALHM5, GATB, COX6C, VAMP5, ARHGDIG, STIMATE-MUSTN1, MRGPRF, FLT3, PLA2G7, CDIN1, RTP4, RSRC1, TERF2IP, DENND2C, SHH, TPRN, SNRPB2, SH3BGRL3, SIGLEC8, CLSPN, GIMAP8, RECQL, CALM2, SPC25, CHKA, SLC6A16, WFDC1, PLB1, PCYT2, MKI67, PRDM11, TBC1D31, HSD11B1L, DHRS13, RPL36AL, GAREM1, MARCHF1, RGS10, FASTKD3, NDUFA6, NPHP1, OSCP1, C1QBP, GRIN3A, SLC25A4, GSDMB, EIF2S1, CACFD1, HS1BP3, APOBEC3G, INSIG1, SRM, UBE2V1, CLDN1, TMEM126A, TMEM187, CYRIB, THOC7, CIMAP1D, GTF2IRD1, RAC1, LGALS1, AP1S3, RPL39, MAMLD1, PSTPIP2, FRAT1, PFDN4, TMC5, TLR8, ZNF80, FCRL6, ALS2CL, LPCAT2, ZNF329, ZNF25, SNX6, ZBTB32, DGCR8, GOT1, H3C7, TMEM201, SRRM2, CDHR5, PPP2R2D, GLMN, PLD6, CATSPERB, WT1, PI4K2B, CD96, RIMBP2, NDUFS5, HYAL1, CDC25C, RPL24, FAM117A, NCOR1, PKD1L2, DPH6, GIPC1, STBD1, WDR53, SQOR, LDB2, DNM1, TNFSF12, C1orf162, H4C6, CLDN16, ZNF816, DPT, METTL5, ATP6V0E1, CD80, ANO4, ATAD2, MINDY3, VSIG10, TUB, IDNK, FAU, TRIM6-TRIM34, SEM1, FOXO1, AFDN, ENDOV, RASSF8, KHDRBS1, SIGLEC15, DMAC1, SGCD, ANKRD16, NEURL4, GAB3, LDHD, PPP1R14A, BCAS2, ARID3C, TMEM53, MTSS2, SLC29A4, SETD4, STAP1, TAL1, TSPO, GSE1, BCAT1, UTP11, RBM43, MTUS1, MSL3, PTCRA, DPM1, LAMA5, ATP6V1D, HABP2, ST8SIA4, FHIP1B, PFDN5, TBC1D17, POLR2G, NAT1, CCR8, LZTS3, SPACA6, C1QB, GFOD2, CNRIP1, PLK4, TRO, MICOS10, BPHL, TULP3, FOXD4L6, ALDH5A1, RB1, NDUFC1, ST6GALNAC3, EFL1, LARP7, SNRPG, YBX1, IPO13, CHMP4B, RHOD, SIAH1, SHISAL1, PSMA4, RDH13, FLRT3, GPR39, HSBP1L1, LTF, DFFA, USP42, PRAP1, CAPS, GPR146, ZNF589, PIWIL4, IRF2, ADGRD1, CRNKL1, GRIA2, FAM227B, VRK1, GIMAP5, RPL21, ATP5MJ, GPR65, LACC1, RGS18, HNRNPH2, EAPP, UFM1, SMYD5, NACA, SMPD2, PLAC9, KLC4, ADRA2A, INSR, MNS1, GBP4, HACL2, DAGLB, SLC10A7, NOXA1, GNPDA2, RASL11A, CSAD, NCAPH, DEMA1, OSCAR, PSORS1C1, LLGL2, H4C11, NDRG1, NPFFR1, RPL34, SFT2D3, CCR7, PTER, LY6G5B, HPN, SLC25A1, PELI3, RPS19BP1, C1orf54, GPR174, PNPLA3, PARK7, ADCY5, FMO2, ASIC4, NDUFB3, SGO2, HOXA4, C1orf115, ULK1, FAAP100, REEP5, PILRB, HABP4, SMIM20, SGK2, ANKRD22, CD3G, RPAP3, STAT1, STK39, ACYP1, AP1S2, RPL30, GLI1, ANKRD35, PIK3R3, GZMB, FPR3, DUSP9, SHF, TCEAL7, NUAK2, FCN1, VMO1, KMT5A, DYNLL1, CHMP3, PARD6B, BMP5, COMMD6, CDC42EP4, GPT, ZIK1, POMC, RAP1B, TSLIG3C, OLFML2B, PAPLN, RPS13, SLC25A42, FGFRL1, CALCRL, ZNF501, ABAT, ABCB9, HOGA1, CSTF1, SLA, DNAJA1, SH3RF1, WRAP73, UPK3B, GINS1, PSMB9, H2BC3, RAB26, CC2D2B, GNG5, MED19, FBRSL1, ZC3H6, NSUN6, NEXN, STARD10, MESP1, HSPA4L, BCS1L, LDHB, CASP5, ZNF467, EPS8L2, CBLC, GSTT2B, NAF1, ZNF653, HSF4, HLA-DPA1, SGCB, SLC39A5, KMT5C, TTC32, CAPZA2, RAB17, UACA, RPL26L1, ZNF395, SNRNP27, RABIF, CAGE1, ARHGDIB, PYGO1, INTS10, COXFA4, PLCL1, PRKCA, MAGEL2, GDI2, MSH5, SLC26A6, JMJD7, SEPTIN3, RHOH, CCL4, CCL5, SNORC, STON1, SIAH2, LRRN2, KCNK10, TMEM143, RBBP9, WNK2, CERS4, CMKLR1, B3GALT6, APC2, EIF1AX, EPPK1, CAPN3, DNAH5, FDX2, DSTN, SLC22A13, HMGB1, MCRIP2, RPGRIP1, ADAM28, FKRP, ATG10, PRSS22, HJV, SRGN, ZNF610, FLI1, SUPT20H, PSMC1, SMIM26, CBX8, PIK3C2B, ESD, RNF6, ZSWIM5, CLIC2, PFKFB4, LSS, TOMM7, SCN2A, MRPL51, TBC1D7, HMSD, ENTR1, POMP, SORBS2, COX7C, ZNF831, FGL2, MINDY4, UNC80, GNG11, FCER1G, FKBP7, CES3, UNC5CL, SPHK2, TSEN2, PCDHB3, CD8A, BRD7, SH3BGRL, ENTPD2, MICOS10-NBL1, RPH3AL, LAGE3, FAM163B, TPRG1, TMEM132E, ACKR2, CHAF1A, THBS4, TIMM8B, NEDD4L, RPL27, CBR3, NFX1, MBNL1, PSMG2, SKA3, BHLHE22, ADPRM, FHIP1A, ZCCHC3, RPL38, NR6A1, GIMAP4, TRIM74, KIF2A, RPF1, TNFRSF8, OGFOD1, XRCC4, MORN2, CDO1, UCHL3, PSMA3, TAF4, OCLN, PUSL1, SPTLC2, GPIHBP1, C6orf141, PROSER3, SLAMF1, MROH8, ITGB4, THAP7, ZNF185, MGP, SLAMF8, DIAPH3, TRIM34, TM6SF1, SNW1, PTPN22, LRRC3, ITM2B, DAGLA, EEA1, TAF1C, WBP4, ENTPD8, GNGT2, PDS5B, NDUFB1, AGRN, VPS29, SRRM3, ANKS3, TMEM8B, WDR6, DEXI, SNAI2, NANOG, ANXA6, KIF5B, NUP54, DTX2, GPATCH11, YIF1A, IRAK2, SERPINF2, CCDC169, TMEM198, C20orf96, FILIP1L, ATP5F1E, VAMP8, TTC39B, PPP4C, SHANK3, PGAP2, TFEC, SLA2, GPD1, POLM, SSPN, IL11RA, LRP3, IQCK, PLRG1, EIF4EBP3, EPB41L3, BOLA3, CYP4A22, CAMSAP3, MTIF3, CPT1B, PATJ, PPL, JAKMIP3, BRPF3, FBXO46, ASIC2, MTHFD2, ARPC2, GRTP1, GUCA2B, ALG1, LILRB4, KYAT3, MOCS1, MSI2, BCAM, EIF5B, TBXAS1, ERC2, MPND, TRIM69, CD244, KLHL29, GP1BA, MYH14, PALM, SYTL3, GRB7, TRIM62, HAPLN4, ZNF660, CINP, CXCL1, GCNT1, AMFR, LYVE1, HCST, H2AC20, ABI1, MCTP1, ARHGEF16, CXCL8, KLRC2, ABCC6, MFAP4, MRPL52, BPGM, TBC1D3I, MACIR, SMYD4, ZNF219, SAP18, CDH24, TTC24, MRPL57, DSG2, DNTTIP2, EPHB4, ARHGEF28, COQ10A, CDC42BPG, RAB7A, RPL14, RPS24, RASSF2, CXCL9, TVP23C, CLEC12A, STX1A, PFN1, ACOT1, ARVCF, BCO2, WDR89, LRFN3, FAIM, SYT6, PBX2, GBP2, FCGR1A, KRCC1, TM6SF2, EIPR1, CPAP, IFRD2, VIL1, POLR2J2, GRHL2, GRIN2D, GTF2A2, PIN4, MPEG1, CHMP5, MARVELD2, RXFP1, ALDH4A1, TRPT1, SHC2, HMMR, CHRD, POMZP3, MAT2B, PANK1, SLC16A4, GNRH1, ZNF581
Column: mmc5.xlsx-Supp_Table_6-Supplementary_Table_6_DEGs_between_tumors_before_and_following_treatment_Related_to_Figure_6
Caption: attraction and immune checkpoint response.26 At a less stringent threshold (uncorrected p < 0.01; **Table S6**)  Table S6. DEGs between tumors before and following treatment, related to Figure 3

Genes (2358): STK32A, GPATCH2L, F11, CYB5A, RBP7, MASP2, HAS2, TGFB1, RAB14, ATP1B3, PLEKHB1, ECI2, KLHDC9, PPIP5K2, CIRSR, RPL11, JHY, KIAA2012, ZMYM2, ATP2B2, UBE2D3, CCDC88B, ACTA2, PDK2, KRT7, SACK1F, ZNF572, SLC2A8, MFN1, GPR162, ABCA10, BOK, LOXL2, SULT1A2, CNN3, CCN4, GLT1D1, AP5M1, CCSER1, PXDC1, UGT1A4, CD58, KCNH3, RBMS1, PLEKHH2, CLCN3, CERS2, SACK1D, ST14, SERINC1, KCNK9, PTPRE, RBP4, SERPINF2, AP1G2, WDR48, PARP6, VTN, AKT3, INHBA, BIK, KLC4, STX17, CREB1, TAOK1, PDZRN4, MCTP2, CEP192, COL26A1, MOGAT2, H2BC3, CMTM8, F9, CYP2B6, NRP2, CHURC1, ITCH, PRSS8, GTF2IRD2, SYT7, ZDHHC21, MYOF, HUWE1, MAP3K1, ACTG1, MTMR2, SMAP2, TFCP2L1, CDKN3, SLC4A7, TOR1AIP1, TTYH1, MTHFD2, GLDC, JAM2, SLC39A5, CORO1C, KDR, APOM, MT1F, PRODH2, ARHGEF39, RBM27, NECTIN4, FBXO8, APOC3, ARL4D, AMACR, FILIP1L, LEPROT, RAB11A, MRRF, UGT2B10, GTF2IRD1, SLC35F2, ASAP2, TFDP1, MTIF3, HPR, APOA5, SLC23A1, ADAMTS17, EIF3CL, PLEKHF1, SEMA3C, BCAS2, GALT, AKR1C3, KIF18B, RORA, CCL21, ACACB, IGFBP1, BOLA3, MACF1, CMKLR1, APBB2, MAT2A, TRIP10, SMARCA2, IFRD2, WDFY3, IFIT2, SKA3, CDKL5, TBC1D17, CLSTN2, DPP10, IFNGR2, HBG2, RASAL1, B3GALT4, NSDHL, SYCP2, ITPKC, TNN, NHLRC1, FGA, CTNND1, ANGPTL1, B3GALT5, H1-5, GLRX2, ASS1, HEATR5B, ENC1, RTP3, BUB1, PPP1CB, BMPR2, KLHL29, CCL5, CES2, GPRC5C, CDC25A, TTC3, KPNA2, TSPAN3, PTGDS, DLEU7, AMY2B, TONSL, HCAR2, PKDCC, MLXIPL, ZFP1, SLC22A25, RPS3, FABP1, SLC13A5, PLRG1, MRPS26, CDCA8, RAB38, CREBRF, PCLAF, TROAP, APCS, MCU, RCC2, CMTR2, DDX24, TMEM132E, EVPL, MERTK, ZNF614, DDX19B, IDS, CA5A, MINDY2, EIF5, MKI67, ZNF404, CD81, MYO1E, PAPSS1, DDX6, ARSG, TC2N, DYNC1H1, MTBP, DCTN5, ATXN3, UGT1A9, HAO1, CCDC122, UPB1, GABBR1, SGO2, SEMA4G, CFHR5, SELENBP1, CXCL3, SLC7A4, SULF1, FCN2, OXER1, FRAT1, TM4SF1, CYP19A1, PLA2G12B, EBF2, TUG1, TRMT9B, SLC38A4, AZGP1, SLC17A3, HES7, SLC28A1, ZNF207, ATXN7L1, FTO, DECR2, E2F8, NUDT8, LEPROTL1, HKDC1, ITGA9, FGFRL1, FCRL6, DMGDH, CLIP2, TRPC5, GC, C9orf72, ATOX1, C6, SGK2, FSTL3, LYRM7, ACADS, NRTN, MYORG, ADAMDEC1, ACOT12, IKZF5, CTU1, SDSL, ACVR2A, RAC2, ELF1, IST1, GLS, HMGCLL1, CENPH, FBXO31, BTBD10, LRRC8B, TMPRSS6, ITGB8, CYP4F3, BDH2, FBXL13, RHBDL2, CHRD, FBLIM1, CCNI2, ATXN7L2, ARHGAP19, APOC1, PCDHB13, SCRN2, PLCH1, ADGRB1, CDC20, DNAJC10, PPARA, ADNP, SCAPER, IFNGR1, COMMD1, HHEX, SOWAHA, IL27, ALDH1B1, MYBL2, IL13RA1, GPR78, DNAAF9, MYO5A, USP6NL, ACKR5, PDE5A, PDS5B, ZCCHC24, TSPAN2, EN1, SHISA3, ODF2L, MOB1A, DGAT2, AKR1C8, KDM5B, TUSC2, SPRED1, MVK, GAMT, WWTR1, C2, AR, MICALL2, CPB2, SLC6A13, PLXNB3, IGSF8, INAVA, ZNF431, TOR4A, NIBAN3, RAB36, MDFI, BACH1, EPHX1, VAV2, BAAT, CHEK1, RUMY4, HSF2BP, ITIH1, PELI1, ZNF469, GIMAP8, ACOT11, SGCB, EDF1, TIAM1, TRIP12, UQCRC1, ITPR3, SERINC3, NUCKS1, CLDN18, TBX3, IQSEC1, PWWP3B, MTFR2, PLA2R1, KLHL9, SLC27A2, RAB17, SBK3, C4BPB, ATF7, THAP5, TOP2A, NDUFV1, OTC, SLC25A12, ADAMTS3, HS3ST1, NAPRT, RCBTB2, NBEAL1, PHIP, GLYCTK, COL15A1, CENPF, RWDD2B, SOS1, GRTP1, FN1, TOP6BL, ZBTB32, ABHD8, MOGAT1, CMTM4, NSD1, MAPK4, COX6A2, ALDH4A1, SLC43A1, NHSL1, CENPA, BMP2K, NAPA, GJB1, SLC25A36, RIPOR3, PRR18, MCRS1, MOCS2, EEF1A1, DHX15, CD9, BCKDK, OLFM2, ZNF185, FBLN5, ADAMTS13, LMBR1, SLC2A6, DRICH1, HBP1, NR3C1, USP15, PAM, LRRC49, PROM1, ANKRD18A, ALAD, ZBTB16, ORC1, MXRA8, PCSK1N, AFM, NUF2, FUT8, TMEM273, TFR2, NUDT21, NFAT5, RGS5, FHOD1, LOX, ENDOD1, INMT, ZBED3, FCN3, EFNA5, RASAL2, ADAM10, KCNC2, ACBD4, FGG, SP3, COL6A3, CPZ, ANTXR1, CSGALNACT2, ZDHHC7, AGFG2, CYP1A1, HRG, FAM174C, SMARCD3, FRAT2, RSAD1, CLEC4F, PPP1R37, ALB, TNFAIP6, SLC22A3, SGPP2, GDF15, FOXA3, AEBP2, EBP, CRACD, CREBL2, GTSE1, ATP1A1, VANGL1, ANKRD13D, GNPTAB, HPX, TIMM13, ARRDC2, DCUN1D1, DGKH, SYF2, CCNB1, GPRC5A, TTC24, PRG4, E2F7, HGH1, KYAT1, RANBP2, GLIS2, KLKB1, ETNPPL, PPP1R9A, LIPH, GLB1L2, DDN, WHRN, TNNI3, FOXO6, CDK16, FOXM1, CBX5, ERP27, DAAM2, TM6SF2, IQCH, LCN12, ITIH2, SETD3, FGL1, PRRX1, LRP3, BLK, AGXT, FAM194C, TTPA, NPHP1, PRIM1, CEACAM5, IGLL5, CLEC4G, TMED3, FTCD, KRT19, STS, LARP1B, SDHAF1, CALCOCO2, PODXL, CEBPD, DRAM1, CAP2, LPCAT1, TNFSF15, ANGPTL6, HSD17B13, POLR1G, C1orf115, IQGAP1, B3GAT3, QSOX1, C1QTNF1, FIBIN, GAN, PIF1, CCDC9B, HJV, DPT, LRFN1, MIMS2, ZNF134, MRTFB, RAC1, LRRFIP1, FHIP2B, SACK1B, RXRA, PPP1R1A, COL8A2, ARG1, ANXA13, COL16A1, CLUH, EEIG2, FAM117B, GPX3, RSPH10B2, MICAL2, FOXF2, FETUB, TUBA1B, ARID5B, PAH, HDAC7, TYRO3, AFMID, AKR1C4, RAB31, ARPP19, MCEE, SECISBP2L, ABTB2, MGAT5, CPS1, SMLR1, HJURP, IL1R1, TTLL11, ENPP7, GYS2, RXFP1, CLEC10A, LPA, BNIP2, ORC4, HINT2, CCL15, DHRS12, GRK7, MAML2, TRPS1, ABHD14B, EYS, RBCK1, CENPI, MGMT, SIGLEC10, PTH1R, PDX1, MTMR10, C14orf180, CNKSR1, ITGAV, HYKK, PCDHGA9, KCNK17, ISOC2, P3H3, RB1, PHYH, MFAP2, TOX2, SMOC1, RHCE, SCD, FCRL5, MCRIP2, AS3MT, FOXA2, PSMA2, PECR, SLC29A4, MORN3, ANOS1, TMEM165, ZBTB20, NIPAL3, FGFR4, MGAT4A, CD8A, ARHGEF1, BIRC5, KIF2C, GALNT10, RAB26, CIP2A, TMPRSS9, MRPS6, FBXL4, TPMT, H2AX, DPF1, DUSP19, OBSCN, C3, RAD54L, GLG1, PLAU, EMCN, GALNT12, GCAT, ASNS, HGFAC, ATP10A, NLGN2, PROS1, MPZL1, TMEM87A, ADH1C, PLK1, ZBED5, YWHAZ, MICAL1, NIPSNAP3A, SCX, MIOX, PTPN2, SHMT2, CCT5, CDHR4, SLITRK1, NCK2, ABCD1, TTBK1, HPN, GOLT1A, FAM13C, CYP17A1, XYLT1, CREB3L3, COL3A1, RNF24, SRR, FOXRED2, SLC5A9, TACSTD2, ITGA2, SHANK3, MPST, APOE, DHCR24, AHNAK, KYAT3, ADSS1, PTBP3, UBE2H, PNMA6A, SLC5A3, THOC5, BMPR1B, STAG2, SPEG, THUMPD1, PECAM1, ACTR2, UMODL1, PAQR5, ABCC6, EIF3F, GALR3, TNRC6A, AMBP, ORM1, VTCN1, C4B, CYP2D6, TSPAN32, TPBG, MCOLN2, SLC6A14, HSPB6, SLC34A1, MST1R, NAP1L1, TRNP1, F2, KLF7, SPATA25, SERPINA5, OGDHL, UNC13D, INSIG1, CHMP3, KRAS, COL8A1, C8G, TRMT10A, ESM1, VN1R1, AP3M2, ACY3, CCL16, HMSD, HR, CAPRIN2, MBOAT2, COQ5, COL4A1, HTRA3, RFWD3, MRPL41, NAGS, FBXL2, CDC42, QPRT, ATP9A, MPC2, CLSPN, BICDL2, THPO, SNRK, TRIM28, ESRP1, CNN1, GLTPD2, ABCC9, PDE9A, RBPMS2, HMGCS2, PUS1, SLC39A10, ATP7B, NUDT16L1, MTM1, SRSF3, TMEM120A, TMSB4X, SH3RF1, NCKIPSD, CYP4A11, MYO9A, SNTA1, GRPR, APOA2, TF, NBEAL2, KISS1R, BNIP3, C8orf82, SKIL, ZNF326, CSF2RB, NQO2, TMT1A, MASP1, DCXR, BICDL1, AOX1, CDCP1, FZD2, SMIM12, PABIR1, GPR63, ANKRD55, FADS6, NPFF, PLEKHA4, TTK, PAX3, SGCZ, GPX4, HSD17B11, ANXA2, FAM135A, SCARB1, ANPEP, ADAM9, IFT80, CCBE1, HEATR4, TST, F7, ADM2, KRCC1, RARRES2, LGALS3, TMT1B, RAB30, NHS, UBE2D4, RBM48, MANSC1, IL17RC, ETV3, VILL, BDH1, VIPR1, KCNG3, NEU4, COX15, PCOLCE, LGALS1, RIF1, ANXA3, PROZ, DLC1, AFAP1, SGCA, EIF2A, SPTLC2, VPS8, PRDM8, C8A, PRC1, BAG4, LIPG, STYK1, PHC1, SLC27A1, PURA, IGLON5, SORD, S100A13, SAMD11, KIF5B, KCNN4, FZD4, EDIL3, FARP2, CBS, ENPP1, UBE2T, SELENOO, TP53BP1, PTGR1, PAPLN, PTPRO, PTAFR, LBX2, ACOT2, ASPHD2, EHBP1L1, AFAP1L2, UACA, CYBA, PRRC2C, PDP1, ADAMTS10, ZNF600, PNPO, CUEDC1, PANX2, CACFD1, CALB2, UCK1, CDO1, CERS6, PHC3, BHLHE22, SPP2, ANXA5, YIPF5, SCIN, GSTA1, ZNF117, AURKB, ALDH1L2, PLCXD3, KRTAP5-6, ICE2, NBR1, DOLPP1, NIBAN1, TGFA, COMP, RAB3D, KIF13B, NANOS1, GCNT1, CCDC15, CPT1A, ECHS1, STAB2, SLC71A2, SLC2A4, ATP6V1C1, SNX6, SNTG1, HNRNPU, FCHO1, SRRM1, NCAPH2, F12, CTTNBP2NL, CALCA, CARMIL1, DIAPH3, CYGB, PYGL, C6orf141, CHD3, ADRB2, NTHL1, LRPAP1, SLC12A2, ZNF430, POLR2E, CCL19, CTHRC1, STK38, LUZP1, EMP1, DZIP1L, PHLPP1, RTL9, TMEM86B, RPLP0, AGMAT, EXOC1, CALU, PMM1, SLC52A3, KBTBD4, DPYS, PRSS16, RPL22, ZDHHC13, ACTR3, ADH6, CCNP, RILP, TBXA2R, SMO, SLC7A9, MMAA, SLC22A12, F13B, SINHCAF, CBLB, PPP1R12A, ZC3H6, SPECC1, CLIC4, PAQR9, SNRNP200, PEX3, MYH15, PTGIR, ATAD1, PLIN5, APLN, OSGEPL1, TIMP1, IGFBPL1, SUSD6, PRCP, F3, GJB3, NXPH4, TRA2B, CEBPB, SLC25A10, KLHDC10, PLPP2, CDC42BPG, SPOCK2, ADAM12, EID1, ST3GAL6, VPS35L, MAPK15, COLEC10, CH25H, KIF11, M6PR, CHIC1, CYP21A2, SYT13, SAV1, CYP11A1, RHBG, FBXL6, GPT2, ZDHHC20, SLC6A19, NR1H4, SLC37A3, SHFL, LIMD2, CASP2, TTR, GARRE1, HOPX, SLC16A13, RBL2, OTX1, ESD, SRSF4, HOXC9, SLC51A, CEP20, ACSM5, MYRIP, FAM124B, ENPP3, TSR3, TMEM82, TRIM59, SEPHS2, RGN, ZNF763, DAAM1, SHD, RAC3, CPN2, INPP4B, SEPSECS, NF1, DYNC1I2, CHST4, PTPN14, DDX3X, GAL3ST4, TMSB15B, EIF2AK4, CYP3A43, ROBO2, ECI1, PCDHB1, CIDEC, NDUFA9, PCDHA1, A1BG, GLUD2, STX6, SSTR3, LIFR, ELP2, TICRR, VGLL3, ABCB11, FLI1, FXYD6, CLINT1, GBP1, LCOR, TMC4, POTEF, CCDC38, PKLR, SYT9, SMCHD1, SLC30A10, TMEM87B, DDX5, NECAB2, GPRIN2, CES3, MAD2L1, FOXJ3, NGEF, FGD6, DLK2, SNAP23, GALK1, DIO1, C9orf85, ADH1A, SPARC, UGT1A3, SLC26A9, EZH2, ICAM4, CHAF1A, FOXJ1, NABP1, RNF215, LMTK3, BPHL, ZNF267, AADAC, UBC, PEPD, MCM10, CTBP2, F5, KLF12, ASPDH, KLHL27, ESPN, MTMR1, CHAD, NAV1, IGF1R, TMEM254, VMP1, CAPN2, GPNMB, THBS4, VWA2, CFB, BMPER, CCDC25, FAM90A1, WRNIP1, MARCHF7, SUOX, BAG2, ELP3, FCGR1A, ANG, AKR1C2, TRAF5, HK1, CCNJ, COL5A1, PPP1R3B, FAM111A, F10, SFRP5, DHODH, DDC, NCKAP1, CILP2, NDUFA5, CERS5, VOPP1, HIGD1A, MPEG1, FRYL, ZC2HC1A, DNAJB14, STEAP4, PLBD1, FAP, RARRES1, CSAG3, PLEKHB2, IL18, PPIG, FN3K, WDR47, PNMA8A, UFL1, TNXB, KHK, LY6E, INO80D, OIT3, FOXRED1, PMAIP1, COL23A1, DMKN, TSKU, NUFIP2, ECM2, DRP2, NDUFC1, ZNF532, ARPC2, CDK1, SLC51B, ITGB4, AKR1C1, MECOM, FPGT-TNNI3K, APOC2, VWA8, DNAJA4, IKBKE, ASH1L, XKR6, EIF4A2, FUOM, ALDOB, NTN1, EVC, JAK3, PGLYRP2, TIMP2, GPAM, CLDN14, SLC26A2, ZNF518A, GIMAP6, ZBTB25, HTR3A, ASPM, IFT88, MROH2A, LBP, SLC2A4RG, ACSM2B, TACC3, TTC32, IVNS1ABP, LIG1, G6PC1, KMT2C, KNG1, NTNG2, ZNF385B, REEP6, SULT2A1, PCK1, LTB, BZW2, DLG3, GLS2, CFHR2, WNT10A, GPM6A, PAOX, GPR180, WDPCP, COL12A1, GCA, CFAP54, LGSN, TACO1, FRAS1, TAF4B, TMEM35B, SYNE4, PLG, NEK2, MYCT1, SLC16A12, INHBE, TIGAR, CEP120, SLC25A24, CFHR1, FZD7, KIAA1191, SOWAHB, AMDHD1, SCAI, JAG1, EZHIP, VSTM4, WNT2, ALKAL1, ZNF747, UBE2C, SDC1, TNIK, ZNF714, STK38L, DBP, TMEM125, LEAP2, KCNJ16, SP5, HMGN4, MMP7, PCBD1, SLC17A1, ABCB4, RTP4, FBXO25, RHOB, PXMP2, RAB25, HMGCS1, SAXO3, CALCRL, CERT1, PCYT1B, GPD1, ITM2C, ERH, MXD1, G0S2, VGLL4, CEPT1, AHSG, CKAP2L, RIT1, ZNF551, NFASC, RYBP, FAM9B, ITPRIPL2, MAT1A, PAQR8, KIAA1143, LYPD3, HOXB2, AGL, COL18A1, XPO4, SUPT20H, C6orf132, GPT, USPL1, CYBRD1, SDHAF3, ARHGEF26, C2CD5, SPINT2, CISD3, FXYD2, POLQ, PITPNB, KLF15, CXCL12, CD44, SERPINA1, C4A, CALHM5, FREM2, SF3B1, TMEM266, MEF2C, ABHD14A-ACY1, KLHL8, LRRN1, FCGRT, XRCC2, C19orf81, KIF26B, DIO3, DCK, GALNT7, USP31, TLX1, PROSER2, CTSE, ECT2, SLC35F5, ETV6, CPED1, RILPL2, POLR1D, MTARC2, TRPV6, ALKBH7, GRM6, NAT9, MLF1, ACSM1, CYP4F2, ITGB1, TMEM176B, CYP2U1, FBN2, SLCO1B1, FAH, UGT2B4, NSD3, ZYG11B, UTP14C, CIDEB, MT1G, FZD1, GCGR, FA2H, ADGRF5, ANGPTL8, CCDC8, ASF1B, CCDC186, CHCHD10, SLC22A9, ABCG8, SHROOM1, TPM1, CCDC170, UBA6, HSF1, SLC66A2, CNIH1, TAT, DCP1B, LDHD, SLC47A1, LHFPL2, ANKIB1, RGS14, C14orf132, PAK1, RNF169, RAB3GAP1, ZDHHC19, EFHC1, BBIP1, MTRF1, TPM4, FAR1, BCO2, TTC38, LZTFL1, PRAP1, CAB39L, CNOT1, SERPINA10, VAMP3, WNK2, BCAN, SLC37A4, BAP1, CARD10, EIF4G2, NKD2, PDLIM2, LAMB1, TMEM176A, NEIL3, RACGAP1, SPINDOC, SLC25A1, DLAT, P4HA3, SLC25A33, GADD45G, SLC26A1, LOC102724971, ANKRD24, SELP, RFX3, TMEM200A, PLXDC2, ARHGAP21, HMMR, SARDH, ANKHD1-EIF4EBP3, MED17, DLG2, FAM171A2, EXO1, ZDBF2, CDC42SE1, TANC1, C7, SLC45A2, RNF217, SLC27A5, VSTM5, HYCC2, PCDHA2, CHN2, AKR1D1, DKK2, SHMT1, CLEC5A, HAPLN3, SCML4, TMEM61, PCYT2, GRB14, PCP4L1, LDHA, TANC2, GPR158, CBX4, COLEC11, BPTF, USH2A, ANAPC5, TMEM161A, KRT80, N4BP2L2, MPPED1, TMEM53, DNAJA3, NCAPG, MSLN, EDN1, PRAME, CBL, PCK2, MROH1, FUS, P2RX5, SCAP, LSS, TRIM13, CFAP157, ERO1B, CBFB, MLF2, SEMA4D, COL6A6, COL10A1, NIPSNAP1, SALL1, ANLN, CHP1, DBT, STK39, PITX2, TTC8, CAPN8, CATSPER3, PDLIM3, ANGPTL3, GOT1, TDRD15, ZNRF2, NGFR, AGT, CNOT6L, ACTB, HIPK3, SLC4A2, SULT1A1, DYNC1LI2, B3GNT4, SH3GLB1, ASPG, ATP13A4, SAMHD1, DNLZ, ZNF160, SLC6A1, GCHFR, CD207, IL11RA, MINAR1, KATNAL1, A1CF, CYP4F11, TM7SF2, SMARCA5, TRIP13, MAST3, SH2D1A, TENM4, STARD10, IGSF9B, ACR, CTXN1, SERPINA7, SLU7, GNAO1, GALNT5, CYP3A7, ITM2B, SAA4, H2AC17, SPIN1, CDCA5, ATP6V0E2, COL1A2, PDE2A, ARID3C, PDCD1, TRIM55, HAO2, HDHD3, EYA1, HGSNAT, UROC1, ACSM2A, ZNF860, MEAF6, CCNB3, PRDM6, ATP8A2, AREG, CAMK2B, ITIH4, PITPNA, H2BC17, ARHGAP18, OSM, ALOX5, SLC22A7, DDR1, GLUL, MT1M, DGAT1, BEND4, ARHGAP45, NPR3, DDI2, TEK, SEC16B, IRF2, C5orf46, FAM180A, MMP14, PPP3CB, CYP26C1, ANKRD17, CYP2D7, S100A14, APH1B, NEK1, PDE4A, ENHO, PCNX2, RBPJ, S100A11, GPD2, SLC25A42, USP8, LPCAT2, ATP2C1, PTPRS, BMP5, FERMT1, HAL, HLF, MARF1, RUNX1, MACROH2A1, KMT2E, USP44, CTNND2, GID4, PTTG1, UBE2B, SIGMAR1, TRMT1L, MGST1, UCHL1, SNRPC, SLC24A1, GRIA2, HADHB, CCNT2, ORAI2, SLC2A2, SYNJ2BP, C1orf116, PADI2, CIMIP2A, SULF2, SLC6A6, DYRK2, FANK1, RALB, MTHFS, YWHAB, PC, SALL2, DEPDC1, B4GALT5, FAM217B, MSH2, ROR2, PLIN4, SLC33A2, ALDH16A1, TMEM168, WBP2, PHLDB3, GSDMC, LACTB2, SCRN1, MYB, TKFC, AQP11, GREM1, HP, MOCOS, SLC16A11, COL11A1, SON, GALNT16, PMVK, NR2F6, BHMT2, VCAN, TEX264, EPN3, PITPNM2, PIPOX, GNAZ, PBX4, AGXT2, MTSS1, UGT1A1, PGM2L1, GIPR, ENTPD1, UCN2, SLC10A1, ENPP5, OBSL1, ABAT, CECR2, FAM20A, THSD1, FAM163B, PCYOX1, RRP7A, FBXO17, TBL1XR1, PPP2R5C, KMT2A, SGO1, INHBC, AHCY, PLA2G4A, POR, TSEN54, TNFRSF10B, VEZT, SLC17A4, PPT1, LRRC20, TNFAIP2, C1RL, SYNPO2L, KCNF1, PLP2, OAF, SP8, TTC36, DSC2, HSD17B3, GFPT2, TJP3, PLPBP, WSB1, DBH, ZKSCAN1, CAMSAP3, SLC7A11, HMGB1, IGIP, UQCRC2, PKIA, SERPIND1, PICALM, ADAMTSL2, PPP6R2, PRKCI, GANC, FMN1, FER, ATP23, TPSG1, ARHGAP4, CPTP, EPS8L1, SNTB1, SLC6A12, NCEH1, SMG1, DSTN, TUBA1A, WDR1, DUSP15, GALNT3, MACC1, FBXO38, PSAT1, VCL, SAT2, PRSS22, LRRC2, ITPKA, ZNF33B, RBP5, ATP11B, COL4A4, SPHK1, SPMIP6, CIPC, TLE1, YWHAH, VWCE, ZWINT, MOB1B, TAF9B, UAP1, ST6GALNAC1, EIF3L, CRIP3, GREB1, GBP7, GASK1B, APOB, LIMS1, FRMD6, SERPINC1, SLC46A1, EFCAB8, LOXL4, FBXO11, FGF21, GSTM1, VPS37D, CORO1A, GSC, ERV3-1, CES5A, SRD5A2, ITIH3, BBS2, OSGIN1, NEK11, CHDH, PHTF2, MPND, ZMYM4, NCOA2, FAM43B, PIWIL4, MB21D2, TGFBR3, SACS, ANO9, C18orf54, CARD9, COMMD6, GPER1, ZNF106, RGSL1, CLU, LGR6, FLNA, JUNB, EVC2, CES1, ZNF25, MAP3K15, OPLAH, AFTPH, PLEKHM3, PRRG1, ARID4A, CUX2, DCUN1D3, DHCR7, UPP2, ANKRD36, SCUBE1, GCC2, CD200, CCAR2, HNF1A, CCDC14, ZEB1, MS4A1, ARHGAP27, DDX17, PHYHIPL, SEC62, SCRIB, TMEM200C, ZFAND2B, ASPSCR1, FGB, NTN3, NPAP1, MAT2B, FHOD3, ZC3H14, TMEM230, ARMC9, CDC25C, ADAMTS6, CFP, TIPE1, RABEPK, MAPRE1, MRPL12, GPR161, PEBP1, SERPINA4, PDPN, CAV1, SLC28A3, ARID3A, GRM7, CYP7A1, SLC2A14, DHRS2, YEATS2, GAS1, QRICH2, RNPC3, HOGA1, ATP2A3, TBC1D24, KDM3A, C16orf96, MXRA5, MAN1A1, CFAP46, TM4SF5, USP12, EME1, FBXO46, NR1I3, APOC4, SLC16A6, CHRM2, UAP1L1, GPCPD1, HDAC6, DESI1, ALDH1L1, SLC31A2, APBA2, LAD1, NUCB1, LINS1, ABCG5, CAPG, PSMG2, APOH, CCNA2, UBR1, SH2D3A, BICC1, SLC2A3, SYT8, H3C2, CPN1, NALCN, RASA2, ZNF831, MEAK7, MST1, THBS1, CCDC88C, AGTR1, SELE, LGALS8, GPX8, RAB9B, GATA4, HGS, ITGB6, MAP4K5, SPACA6, PCDH12, POLRMT, UBE2V1, PRDM5, RDX, SMIM1, TOLLIP, SLC39A6, SH2B2, LCNL1, ZNF436, NR1D2, EPCAM, BFAR, KLB, PDZK1, SLC25A18, TESC, EDNRA, CKS2, CEP135, ANKRD22, CCDC146, VEZF1, RALGAPB, FASN, SCN3B, BAZ1A, EHF, KDM5A, TENT4B, NAA60, ZNF350, XYLB, OCEL1, PTPN12, CMSS1, WDR82, DUSP23, PNPLA3, CCDC85C, H2BC26, CTSO, ZSWIM6, DTX3, PEX16, ACP3, ATP7A, NEURL2, C8B, RING1, OMP, SPDL1, GINS1, CD59, FBXO4, RPS6KA6, ABR, ADRA1B, CDHR5, ADAMTS12, SLC24A3, CATSPERB, KIF23, TAF1D, ECH1, GMNC, ACAA1, RTF1, GCKR, ADRA1A, ARNT2, TCTN2, SH3PXD2B, CDIP1, PPP1R9B, RTN4RL2, HENMT1, RNF111, ASL, XPNPEP2, ACSL6, SOD3, UBE2K, CLEC4M, PCDHGB6, ZNF648, ZNRF1, MTTP, PKM, USP53, GPX1, CTSF, TUT1, CENPE, IGSF23, SSTR5, PTMS, MRPL38, MOB3B, C4BPA, SDC2, PCSK9, FUT4, KCNC4, VPS36, SERPINA6, SHBG, ORM2, GRHL2, CENPV, HAGH, HYAL1, MCM4, SSTR1, HGD, TBX15, CDS2, ASB4, LRG1, ZNF791, SCN7A, PURB, OR14J1, IMPDH1, CDC6, HOXA11, PRKRA, FHL1, USP19, SCEL, SLC44A2, NIBAN2, PFKFB1, SLC17A2, PCSK6, LDB2, ERCC6L, ACOT6, PCNX4, EVI5L, HSF4, ARHGEF10, HRCT1, DRAM2, PDE7B, SPOCK1, CERS4, ALLC, CAMSAP2, ATP5MC3, MYD88, TEX9, BLVRB, MOGAT3, BOLA1, ITGA11, ARMH1, GNA14, PPP1R3D, SLC7A2, MGAT4B, ERG, SPINT1, SIAH2, RAB27B, AKAP13, ZMYM6, AQP7, COL5A2, ZNF365, STBD1, PMEPA1, FAR2, LARP4, CAND1, HIBCH, KCNB1, ATF7IP, COL1A1, DOK1, CALM2, CDH11, SCTR, NMNAT2, PON1, PCBD2, CCL14, GRHPR, CD47, LRBA, CSTPP1, RAP1A, DDIT4, ARID2, MFSD6, PAFAH1B2, ARTN, MAP3K6, DLX4, NR0B2, STK17B, NAGLU, EPHB6, ACOX2, APOA1, LRCOL1, EML6, HK2, ILDR1, GSTA2, MFAP4, LCA5, ARK2C, GRINA, CCNE2, BMP10, LAMC2, OGT, HOXC8, NDC80, BHLHE41, CHST13, SHISA2, NRBP2, MARVELD1, MMP11, NOX4, DOCK11, SEPTIN10, BUB1B, COXFA4, ATL1, CCNB2, OSBPL5, TLR5, AKAP11, TPX2, ST6GALNAC5, FAM47E-STBD1, CALML6, KCND2, ZG16, SLC38A3, EIF5A2, MRC2, NUMB, RTL4, HNF1B, LIPC, GJA5, ICAM1, ABCC2, CEP170, C1QTNF3, FXYD3, SEPTIN7, TMC6, SLC67A1, CLIC6, COL6A2, DDT, TMTC2, BHMT, GDF2, SKA1, LONRF3, FCHSD1, OLR1, TUBB3, SATB1, GOLGA7, MSRB1, HAMP, ZIC5, ARHGEF38, GGT6, SULT1A3, PEX14, POSTN, KIF14, EZR, DNAJC16, MMP28, RENBP, DUSP4, ZC3H13, CEBPA, ADAM17, LAX1, ASGR1, TGFBR1, MAPRE2, CALM1, TAF7, ADAM28, CYP8B1, RAP1GDS1, NCAPH, PROC, HSD3B7, PDXP, S100A6, ASMTL, LAMP5, SF3B3, PLPPR1, NAT8, CCDC159, ADAM32, PLXDC1, SEL1L3, DAO, RBM7, TGFB2, FMO5, SLFN5, QSER1, ECHDC3, NADK2, NTM, ESYT2, FAM131C, KIF4A, FKBP10, TEP1, VAX2, C2orf72, CRAT, LCORL, PRSS23, ITGA1, CD80, TCEA3, TTC39C, SULT2B1, EEF1D, SEMA6C, UGT3A1, IL6R, PKN3, FGFR2, BCAS3, ADHFE1, ZNF787, ASB16, FAM3D, UQCC5, ETFB, RGS10, NHERF1, SNAPC3, ITK, LAMC3, SPIB, PTPN7, ASGR2
Column: mmc3.xlsx-Supp_Table_2-Unnamed_1
Caption: C4-specific DEGs were also differentially expressed between baseline HCC and BTC tumors (Figure S3B; **Table S2**)  Table S2. Molecular cluster-specific DEGs, related to Figure 2

Paper: PMC10313915
